Source: Rummagene, which extracts columns of genes from supplementary tables. Genes are given as human symbols even where the study used another organism, and not in the table's order.

Genes (6): BAG6, CLIC1, MSH5, GPANK1, PRB3, C6orf47
Column: research.0736.f1.docx-0-Group

Paper: PMC12152308
